Paper: PMC8861824
Gene lists read by software from the paper's tables and supplementary files (Rummagene). Names were converted to human gene symbols, whatever the organism studied; row order is not kept.

Column: main.nxml--Marker
Caption: Prepare the surface antibody master mix in CyFACs (**Table 1**)  Surface antibody master mixCD45CCR6CD19CD45RACD69CD4IgDCD20CD14CD56CD138TNF-αTIGITCD3CD27IFN-γCD161CXCR3IL-17aPD-1CCR7CD8aCD25CD57HLA-DRNKG2CCD127CD16CyFACsTotal
Genes (16): B3GAT1, CCR6, CCR7, CD14, CD19, CD27, CD4, CD69, CXCR3, IL7R, KLRB1, KLRC2, NCAM1, PTPRC, SDC1, TIGIT
